Paper: PMC11370482 (part 10 of 10)
Gene lists read by software from the paper's tables and supplementary files (Rummagene). Names were converted to human gene symbols, whatever the organism studied; row order is not kept.

Column: media-4.xlsx-1__mouse-to-human_mapping-Gene_human
Genes (1940): A1CF, A2M, AADAC, AADAT, AARS1, AASS, ABAT, ABCB11, ABCB4, ABCB6, ABCB7, ABCC2, ABCD3, ABCE1, ABCF1, ABCF2, ABHD11, ABHD14B, ABI1, ABLIM1, ACAA1, ACAA2, ACAD10, ACAD11, ACAD8, ACAD9, ACADL, ACADM, ACADS, ACADSB, ACADVL, ACAT1, ACAT2, ACBD5, ACIN1, ACLY, ACO1, ACO2, ACOT1, ACOT12, ACOT13, ACOT2, ACOT4, ACOT6, ACOT8, ACOX1, ACOX2, ACP2, ACP5, ACP6, ACSF2, ACSF3, ACSL1, ACSL4, ACSL5, ACSM1, ACSM3, ACSM5, ACSS3, ACTB, ACTBL2, ACTC1, ACTG1, ACTN1, ACTN4, ACTR2, ACTR3, ACY1, ACY3, ADAM22, ADGRF4, ADGRL2, ADH1A, ADH4, ADH5, ADHFE1, ADK, ADO, ADRM1, AFDN, AFG3L2, AFM, AGA, AGFG1, AGMAT, AGT, AGXT, AGXT2, AHCY, AHSA1, AHSG, AIFM1, AIMP1, AIMP2, AK2, AK3, AK4, AKAP13, AKR1A1, AKR1C1, AKR1C4, AKR1D1, AKR1E2, AKR7A2, ALAD, ALB, ALCAM, ALDH1A1, ALDH1B1, ALDH1L1, ALDH1L2, ALDH2, ALDH3A2, ALDH4A1, ALDH5A1, ALDH6A1, ALDH7A1, ALDH8A1, ALDH9A1, ALDOA, ALDOB, ALYREF, AMACR, AMBP, AMDHD1, AMT, AMY1A, ANGPTL3, ANKFY1, ANP32A, ANP32B, ANPEP, ANXA11, ANXA2, ANXA4, ANXA5, ANXA6, ANXA7, AOX1, AP1B1, AP2A2, AP2B1, AP2M1, AP2S1, AP3B1, APCS, APEH, API5, APLP2, APMAP, APOA1, APOA4, APOA5, APOB, APOE, APOH, APOO, APOOL, ARCN1, ARF3, ARF6, ARFGAP2, ARG1, ARGLU1, ARHGDIA, ARHGEF12, ARL6IP1, ARL8B, ARMC1, ARPC1A, ARPC1B, ARPC2, ARPC3, ARPC4, ARPC5, ARSA, ARSB, ARSG, ARSK, AS3MT, ASAH1, ASAH2, ASGR1, ASGR2, ASL, ASPDH, ASPG, ASPH, ASPSCR1, ASS1, ATAD1, ATAD3A, ATF1, ATIC, ATP11C, ATP1A1, ATP1B1, ATP1B3, ATP5F1A, ATP5F1B, ATP5F1C, ATP5F1D, ATP5F1E, ATP5ME, ATP5MF, ATP5MG, ATP5MJ, ATP5PB, ATP5PD, ATP5PO, ATP6V0D1, ATP6V1A, ATP6V1B2, ATP6V1D, ATP6V1E1, ATP6V1G1, ATP6V1H, ATP7B, ATXN2, ATXN2L, AUH, AZGP1, B2M, BAAT, BAG3, BAG6, BAIAP2, BAIAP2L1, BBOX1, BCAP31, BCHE, BCKDHA, BCKDHB, BCL2L13, BCLAF1, BDH1, BHMT, BKGD, BLMH, BLVRB, BMP2K, BOLA1, BPHL, BPNT1, BSG, BST2, BTD, BTF3, BTF3L4, C1QBP, C1S, C1orf198, C2CD2, C2orf72, C3, C4A, C4BPA, C5, C6orf132, C8A, C8B, C8G, C8orf82, C9, CA14, CA3, CA5A, CALM1, CALR, CALU, CAND1, CANX, CAP1, CAPRIN1, CAPZA1, CAPZA2, CAPZB, CAT, CBR1, CBR4, CBS, CCAR1, CCAR2, CCDC22, CCDC47, CCDC51, CCN1, CCS, CCT2, CCT3, CCT4, CCT5, CCT6A, CCT7, CCT8, CD1D, CD302, CD36, CD81, CD82, CDC37, CDC42, CDC42BPB, CDC42EP1, CDC42EP4, CDC50A, CDC5L, CDH2, CDK5RAP3, CEACAM1, CELF1, CELSR3, CENPV, CEP350, CERS2, CES1, CES2, CES3, CFB, CFH, CFI, CFL1, CFL2, CGN, CGNL1, CHCHD2, CHCHD3, CHCHD6, CHD5, CHDH, CHERP, CHID1, CHORDC1, CIAO1, CISD1, CISD3, CLINT1, CLIP1, CLMN, CLPB, CLPP, CLPX, CLTA, CLTB, CLTC, CLU, CLUH, CLYBL, CMAS, CMBL, CMPK1, CNBP, CNDP2, CNOT12, CNPY2, CNPY3, CNPY4, COA7, COASY, COBLL1, COL18A1, COL1A2, COL4A1, COL4A2, COLGALT1, COMT, COPA, COPB1, COPB2, COPE, COPG1, COPS2, COPS4, COPZ1, COQ3, COQ5, COQ6, COQ7, COQ8A, COQ9, CORO1B, CORO1C, COX20, COX4I1, COX5A, COX5B, COX6A1, COX6B1, COX6C, COXFA4, CP, CPN2, CPOX, CPQ, CPS1, CPSF6, CPT1A, CPT2, CR1, CRAT, CREG1, CRELD1, CRELD2, CRIP2, CROCC2, CROT, CRP, CRYZ, CRYZL2P-SEC16B, CS, CSAD, CSDE1, CSNK2A1, CSNK2A2IP, CSTB, CSTF2, CTAGE1, CTBS, CTH, CTNNA1, CTNNB1, CTNND1, CTSA, CTSB, CTSC, CTSD, CTSF, CTSH, CTSL, CTSO, CTSZ, CTTN, CXADR, CYB5A, CYB5B, CYB5R3, CYC1, CYCS, CYP1A2, CYP27A1, CYP2A13, CYP2C18, CYP2D6, CYP2E1, CYP2F1, CYP3A5, DAG1, DAP3, DARS1, DAZAP1, DBI, DBNL, DBT, DCTN1, DCTN2, DCXR, DDAH1, DDB1, DDC, DDI2, DDOST, DDT, DDX1, DDX17, DDX21, DDX39A, DDX39B, DDX3X, DDX46, DDX5, DDX6, DECR1, DECR2, DEPTOR, DERA, DGLUCY, DHCR7, DHDH, DHRS1, DHRS4, DHTKD1, DHX9, DIRAS2, DKC1, DLAT, DLD, DLG1, DLG3, DLST, DMGDH, DNAJA1, DNAJA2, DNAJA3, DNAJB11, DNAJB12, DNAJC11, DNAJC3, DNASE2, DNM2, DPP4, DPP7, DPYD, DPYS, DRG1, DSG2, DSP, DSTN, DTX3L, DYNC1H1, DYNC1I2, DYNC1LI1, DYNLL2, EBP, ECE1, ECH1, ECHDC1, ECHDC2, ECHDC3, ECHS1, ECI1, ECI2, ECSIT, EDC4, EEA1, EEF1A1, EEF1B2, EEF1D, EEF1G, EEF2, EEFSEC, EEPD1, EGFR, EHD1, EHHADH, EIF1, EIF1AX, EIF2A, EIF2S1, EIF2S2, EIF2S3, EIF3A, EIF3B, EIF3C, EIF3D, EIF3E, EIF3F, EIF3G, EIF3H, EIF3I, EIF3J, EIF4A1, EIF4A2, EIF4A3, EIF4B, EIF4E, EIF4G1, EIF4G2, EIF4H, EIF5, EIF5A, EIF5B, EIF6, ELAVL1, ELOC, ELOVL2, EMC10, EMC2, EMC8, ENDOG, ENO1, ENPEP, ENPP1, ENPP3, ENPP4, ENPP5, ENTPD5, EPB41, EPDR1, EPHX1, EPHX2, EPN1, EPPK1, EPRS1, EPS15, EPS15L1, EPS8L2, ERAP1, ERC1, ERC2, ERGIC3, ERH, ERLEC1, ERLIN2, ERO1A, ERO1B, ERP29, ERP44, ESD, ESRP2, ETF1, ETFA, ETFB, ETFDH, ETHE1, EWSR1, EXOSC9, EZR, F10, F11R, F12, F13B, F2, F5, F9, FABP1, FABP3, FABP5, FAH, FAHD1, FAHD2A, FAM162A, FAM234A, FAN1, FARP1, FARSA, FARSB, FASN, FAU, FBL, FBP1, FCGR2A, FCGRT, FDPS, FDX1, FDXR, FECH, FERMT2, FETUB, FGA, FGB, FGG, FGL1, FH, FHIT, FIS1, FKBP15, FKBP1A, FKBP2, FKBP3, FKBP4, FKBP5, FKBP8, FKBP9, FLNB, FLNC, FLOT1, FLOT2, FMC1, FMO3, FMO5, FN1, FRRS1, FTCD, FTH1, FTL, FUBP1, FUS, FXR1, FXYD1, G3BP1, G3BP2, GAA, GALC, GALM, GALNS, GAMT, GANAB, GAPDH, GARS1, GAS2, GATB, GATD3, GBA1, GBE1, GC, GCAT, GCC2, GCDH, GCHFR, GCLC, GCLM, GCN1, GCSH, GDI1, GDI2, GFER, GFM1, GFM2, GGH, GIGYF2, GK, GLA, GLB1, GLB1L, GLDC, GLG1, GLMP, GLO1, GLOD4, GLRX5, GLS2, GLTPD2, GLUD1, GLUL, GLYAT, GLYCTK, GM2A, GNA11, GNA13, GNAI3, GNB1, GNB2, GNG12, GNMT, GNPNAT1, GNS, GOLGA2, GOLGA3, GOLGA4, GOLGA5, GOLIM4, GOPC, GORASP2, GOSR2, GOT1, GOT2, GPD1, GPD1L, GPD2, GPHN, GPI, GPLD1, GPRIN3, GPT, GPT2, GPX1, GPX4, GRHPR, GRN, GRPEL1, GRSF1, GSN, GSPT1, GSR, GSS, GSTA1, GSTA3, GSTK1, GSTM1, GSTM2, GSTO1, GSTP1, GSTT1, GSTZ1, GUSB, GYS2, H1-0, H1-2, H1-3, H1-4, H1-5, H2AC20, H2AJ, H2AZ1, H3C14, H4C1, H6PD, HAAO, HACL1, HADH, HADHA, HADHB, HAGH, HAL, HAO1, HARS1, HBA1, HBB, HCFC1, HDGF, HDHD2, HDHD3, HDHD5, HDLBP, HEBP1, HEXA, HEXB, HGD, HGFAC, HGS, HIBADH, HIBCH, HIC2, HIGD2A, HINT1, HINT2, HINT3, HLA-A, HMGB1, HMGCL, HMGCS1, HMGCS2, HMGN5, HMOX1, HNRNPA0, HNRNPA1, HNRNPA2B1, HNRNPA3, HNRNPAB, HNRNPC, HNRNPD, HNRNPF, HNRNPH1, HNRNPH2, HNRNPK, HNRNPL, HNRNPM, HNRNPU, HNRNPUL1, HNRNPUL2, HOGA1, HOMER2, HOOK3, HP, HP1BP3, HPD, HPGD, HPN, HPRT1, HPSE, HPX, HRAS, HRG, HSD11B1, HSD17B10, HSD17B11, HSD17B13, HSD17B2, HSD17B4, HSD17B8, HSD3B1, HSDL2, HSP90AA1, HSP90AB1, HSP90B1, HSPA13, HSPA1B, HSPA1L, HSPA4, HSPA5, HSPA8, HSPA9, HSPD1, HSPE1, HSPH1, HTATIP2, HTRA2, HYAL1, HYAL2, HYOU1, IAH1, IARS2, IBA57, ICAM1, IDH1, IDH2, IDH3A, IDH3G, IDI1, IDS, IDUA, IFI30, IFI35, IFITM3, IGF2R, IGFALS, IGFBP1, IGFBP2, IGFBP4, IL1RAP, ILF2, ILF3, IMMT, INF2, INMT, INSR, IQGAP2, IRGM, ISCU, ISG15, ISOC1, ISOC2, ITFG1, ITGA1, ITGA5, ITGAV, ITGB1, ITIH1, ITIH2, ITIH3, ITIH4, ITSN1, IVD, IYD, JMJD8, JUP, KANK2, KARS1, KHDRBS1, KHK, KHSRP, KIAA1671, KIF13A, KIF1C, KLKB1, KMO, KNG1, KPNA3, KPNB1, KRT1, KRT10, KRT14, KRT16, KRT17, KRT18, KRT2, KRT24, KRT25, KRT5, KRT6A, KRT71, KRT72, KRT8, KRT82, KRT9, KTN1, KYAT3, KYNU, L2HGDH, LACTB, LACTB2, LAMP1, LAMP2, LAMTOR1, LAMTOR3, LAP3, LARP1, LARP4, LARP4B, LASP1, LCAT, LCN2, LCP1, LDHA, LDHB, LDHD, LDLR, LETM1, LGALS3BP, LGALS9, LGMN, LIAS, LIFR, LIMA1, LIN7A, LIN7C, LIPA, LMAN1, LMAN2, LMBRD1, LMNA, LMNB1, LMNB2, LONP1, LONP2, LPP, LRP1, LRPAP1, LRPPRC, LRRC47, LRRC57, LRRC59, LRRFIP2, LSM12, LSR, LUC7L, LUC7L2, LUC7L3, LYN, LYPLA1, LYPLAL1, M6PR, MACROD1, MACROH2A1, MAGI1, MAGIX, MAL2, MAN1A1, MAN2A1, MAN2B1, MAN2B2, MANBA, MANF, MAOA, MAOB, MASP1, MAT1A, MAT2A, MATR3, MAVS, MBL2, MBNL1, MCAT, MCCC1, MCCC2, MCEE, MCM4, MDH1, MDH2, ME1, MECR, MESD, METAP2, METTL26, MFN1, MGLL, MGST1, MIA3, MICOS13, MIF, MINDY1, MINPP1, MIX23, MLEC, MLYCD, MMAA, MMAB, MMUT, MOCS1, MOGS, MPC1, MPC2, MPRIP, MPST, MRPL10, MRPL12, MRPL13, MRPL14, MRPL15, MRPL18, MRPL2, MRPL21, MRPL23, MRPL24, MRPL27, MRPL28, MRPL3, MRPL34, MRPL39, MRPL43, MRPL44, MRPL45, MRPL46, MRPL47, MRPL50, MRPL53, MRPL58, MRPL9, MRPS11, MRPS15, MRPS16, MRPS17, MRPS21, MRPS22, MRPS23, MRPS26, MRPS27, MRPS28, MRPS31, MRPS34, MRPS35, MRPS5, MRPS9, MRRF, MSRA, MSRB2, MST1, MT-CO2, MTA2, MTARC1, MTARC2, MTCH2, MTDH, MTERF1, MTFP1, MTFR1L, MTHFD1, MTIF2, MTRF1L, MTSS1, MTTP, MTX2, MVP, MYBBP1A, MYDGF, MYH9, MYL12A, MYL6, MYO18A, NAA50, NAAA, NACA, NADK2, NAGA, NAGPA, NAGS, NAMPT, NAP1L1, NAPA, NAPSA, NARS1, NAT8, NAXD, NAXE, NCOA6, NCSTN, NDRG1, NDRG2, NDUFA1, NDUFA10, NDUFA11, NDUFA12, NDUFA2, NDUFA5, NDUFA6, NDUFA7, NDUFA8, NDUFA9, NDUFAB1, NDUFAF1, NDUFAF3, NDUFAF7, NDUFB1, NDUFB10, NDUFB11, NDUFB3, NDUFB4, NDUFB5, NDUFB6, NDUFB7, NDUFB8, NDUFB9, NDUFC2, NDUFS1, NDUFS2, NDUFS3, NDUFS5, NDUFS6, NDUFS7, NDUFS8, NDUFV1, NDUFV2, NDUFV3, NECAP1, NEU1, NFIX, NFS1, NFU1, NHERF1, NHERF2, NHLRC3, NHP2, NIPSNAP1, NIPSNAP3A, NIT1, NIT2, NKAPL, NME1, NME1-NME2, NMI, NMNAT1, NMT1, NNT, NOMO1, NONO, NOP56, NOP58, NOTCH1, NOTCH2, NPC1, NPC2, NPLOC4, NPM1, NPTN, NQO1, NQO2, NSDHL, NSF, NSFL1C, NSUN2, NT5E, NUBPL, NUCB1, NUCB2, NUCLEOLIN, NUDT12, NUDT19, NUDT7, NUDT8, NUMA1, NUMB, NUP93, NUP98, OAT, OCIAD1, OCIAD2, OGDH, OPA1, OPA3, ORM1, OS9, OSBP, OSTM1, OTC, OXSM, P2RX4, P4HB, PA2G4, PABPC1, PABPN1, PACSIN2, PACSIN3, PAG1, PAH, PAICS, PALLD, PALMD, PALS2, PAPSS2, PARD6B, PARK7, PATJ, PBLD, PC, PCBD1, PCBD2, PCBP1, PCBP2, PCCA, PCCB, PCK1, PCYOX1, PCYT1A, PCYT2, PDCD6IP, PDHA1, PDHB, PDHX, PDIA3, PDIA4, PDIA5, PDIA6, PDK2, PDLIM1, PDLIM5, PDXDC1, PDXK, PDZK1, PEBP1, PECR, PEDS1-UBE2V1, PEPD, PEX1, PEX14, PEX19, PEX5, PEX6, PEX7, PFKL, PFN1, PGAM1, PGAM5, PGGHG, PGK1, PGLS, PGM1, PGRMC1, PHB1, PHB2, PHF5A, PHGDH, PHLDA1, PHLDB2, PHYH, PICALM, PIGR, PIP4P1, PIPOX, PITRM1, PKLR, PKM, PKP2, PLA2G12B, PLA2G15, PLBD1, PLBD2, PLD3, PLD4, PLEC, PLG, PLIN2, PLIN3, PLPBP, PLS3, PLXNB2, PM20D1, PML, PMPCA, PMPCB, PNN, PNP, PNPO, PNPT1, POGLUT3, POLDIP2, PON1, PON2, PON3, POPDC3, POR, PPA1, PPA2, PPIA, PPIB, PPID, PPIF, PPIG, PPL, PPP1CA, PPP2CA, PPP2R1A, PPT1, PPT2, PRCP, PRDX1, PRDX2, PRDX3, PRDX4, PRDX5, PRDX6, PRKAR2A, PRKCSH, PRKRA, PROC, PRODH, PRODH2, PROZ, PRP4K, PRPF19, PRPF38A, PRPF40A, PRPS1, PRRC1, PRRC2C, PRSS1, PRSS2, PSAP, PSD3, PSMA1, PSMA2, PSMA3, PSMA4, PSMA5, PSMA6, PSMA7, PSMB1, PSMB2, PSMB3, PSMB4, PSMB6, PSMB7, PSMC1, PSMC2, PSMC3, PSMC4, PSMC5, PSMC6, PSMD1, PSMD11, PSMD12, PSMD13, PSMD14, PSMD2, PSMD3, PSMD4, PSMD6, PSMD7, PSMD8, PSMD9, PSME1, PSME2, PTBP1, PTBP3, PTCD3, PTER, PTGES2, PTGES3, PTGFRN, PTGR3, PTPRD, PTPRK, PTRH2, PUF60, PURA, PYCR3, PYGL, PZP, QARS1, QDPR, QPRT, RAB10, RAB11B, RAB14, RAB18, RAB1A, RAB1B, RAB2A, RAB5C, RAB7A, RAB9A, RAC3, RACK1, RAD21, RAI14, RALY, RAN, RANBP2, RANGAP1, RAP1A, RARRES2, RBBP4, RBBP7, RBM12, RBM14, RBM25, RBM39, RBM47, RBMS3, RBMXL1, RBP4, RCC1, RCC2, RCN2, RDH13, RDH16, RDX, REEP6, REPS1, REXO2, RGN, RHOA, RIDA, RMDN1, RMDN2, RMDN3, RNASET2, RNF13, RNH1, RNPS1, RPL10, RPL10A, RPL11, RPL12, RPL13, RPL13A, RPL14, RPL15, RPL17, RPL18, RPL18A, RPL19, RPL21, RPL22, RPL22L1, RPL23, RPL23A, RPL24, RPL26, RPL27, RPL27A, RPL28, RPL29, RPL3, RPL30, RPL31, RPL32, RPL34, RPL35, RPL35A, RPL36, RPL36A, RPL37, RPL37A, RPL38, RPL39, RPL4, RPL5, RPL6, RPL7, RPL7A, RPL8, RPL9, RPLP0, RPLP1, RPLP2, RPN1, RPN2, RPRD1B, RPS10, RPS11, RPS12, RPS13, RPS14, RPS15, RPS15A, RPS16, RPS17, RPS18, RPS19, RPS2, RPS20, RPS21, RPS23, RPS24, RPS25, RPS26, RPS27, RPS27A, RPS27L, RPS28, RPS29, RPS3, RPS3A, RPS4X, RPS5, RPS6, RPS7, RPS8, RPS9, RPSA, RRBP1, RTCB, RTN3, RTN4, RTN4IP1, RTRAF, RUFY3, RUVBL1, RUVBL2, SAA1, SAFB, SAFB2, SAMM50, SAP18, SAR1A, SAR1B, SARDH, SARNP, SARS1, SARS2, SCAMP3, SCARB1, SCARB2, SCCPDH, SCFD1, SCLT1, SCLY, SCO1, SCP2, SCPEP1, SCRIB, SCRN2, SDCBP, SDF2, SDF2L1, SDF4, SDHA, SDHAF2, SDHB, SDS, SEC13, SEC14L2, SEC14L4, SEC16A, SEC22B, SEC23A, SEC23IP, SEC24A, SEC31A, SEC61B, SEC61G, SELENBP1, SELENOF, SELENOP, SEPHS2, SEPTIN11, SEPTIN2, SEPTIN7, SEPTIN9, SERBP1, SERPINA1, SERPINA10, SERPINA3, SERPINC1, SERPIND1, SERPINE1, SERPINF1, SERPINF2, SERPING1, SET, SETD3, SF1, SF3A1, SF3A2, SF3A3, SF3B1, SF3B2, SF3B4, SFPQ, SFXN1, SFXN2, SFXN5, SHMT1, SHMT2, SHPK, SIAE, SIL1, SIRT2, SIRT5, SLC10A1, SLC16A1, SLC22A10, SLC25A1, SLC25A10, SLC25A11, SLC25A12, SLC25A13, SLC25A15, SLC25A20, SLC25A22, SLC25A23, SLC25A3, SLC25A42, SLC25A5, SLC27A2, SLC27A5, SLC2A2, SLC30A1, SLC31A1, SLC38A3, SLC38A4, SLC39A14, SLC6A13, SLC9C1, SLCO1A2, SLCO1B1, SLCO2B1, SLIRP, SLTM, SMARCC2, SMC1A, SMC3, SMPD1, SMPDL3A, SNAP23, SNAP29, SNAP47, SND1, SNRNP200, SNRNP70, SNRPA1, SNRPB, SNRPD1, SNRPD2, SNRPD3, SNRPE, SNRPF, SNRPG, SNTA1, SNTB1, SNU13, SNX2, SNX3, SNX5, SOD1, SOD2, SON, SORBS1, SORBS2, SORBS3, SORD, SPCS3, SPHK2, SPPL2A, SPR, SPTAN1, SPTBN1, SQOR, SQSTM1, SRA1, SREK1, SRP14, SRP54, SRP68, SRP9, SRPRA, SRRM1, SRRM2, SRRT, SRSF1, SRSF10, SRSF2, SRSF3, SRSF4, SRSF5, SRSF6, SRSF7, SSB, SSR3, SSR4, ST13, STAM, STAM2, STARD10, STAU1, STBD1, STIM1, STIP1, STOM, STOML2, STRAP, STS, STX17, STX8, STXBP3, SUCLA2, SUCLG1, SUCLG2, SUGCT, SULT1A1, SULT2A1, SUMF1, SUMF2, SUOX, SUPT5H, SURF4, SWT1, SYNCRIP, TACO1, TAF5, TAGLN2, TALDO1, TAOK3, TARDBP, TARS1, TCERG1, TCP1, TECR, TF, TFAM, TFDP2, TFR2, TGM1, TGM2, THEM4, THRAP3, TIAL1, TIMCC, TIMM10, TIMM10B, TIMM13, TIMM17B, TIMM22, TIMM44, TIMM50, TIMM8A, TIMM9, TJP1, TJP2, TJP3, TKFC, TKT, TLN1, TLN2, TLR3, TMED10, TMED4, TMEM106B, TMEM205, TMEM254, TMOD3, TMPO, TMPRSS6, TMT1B, TNS1, TOLLIP, TOM1, TOMM40, TOMM70, TOP1, TOR1AIP2, TPD52L2, TPI1, TPM3, TPP1, TPP2, TPR, TPT1, TRA2B, TRAP1, TRIM28, TRIOBP, TSFM, TSLIG3A, TST, TTC17, TTC22, TTC36, TTC38, TTPA, TTR, TUBA1C, TUBA4A, TUBB, TUBB2A, TUBB3, TUBB4A, TUBB4B, TUBGCP6, TUFM, TWF1, TXLNG, TXN, TXN2, TXNDC12, TXNDC5, TXNL1, TXNRD1, TXNRD2, TYSND1, U2AF1, U2AF2, U2SURP, UBA1, UBA2, UBA52, UBAP2L, UBTF, UCHL1, UCHL5, UFC1, UFD1, UFL1, UGDH, UGGT1, UGP2, UGT1A1, UGT1A10, UGT2A3, UGT2B28, UGT3A1, UPF1, UQCR10, UQCRB, UQCRC1, UQCRC2, UQCRFS1, UQCRH, UQCRQ, UROC1, UROD, USH1G, USO1, USP10, USP19, USP5, USP9X, VAMP8, VAPA, VAPB, VARS1, VAT1, VBP1, VCL, VCP, VDAC1, VDAC2, VDAC3, VKORC1, VNN1, VPS26B, VPS29, VPS35, VTI1B, VTN, VWA8, WASF2, WDR1, XDH, XPNPEP3, XRN2, XYLB, YARS1, YARS2, YBX1, YME1L1, YTHDF3, YWHAB, YWHAE, YWHAG, YWHAH, YWHAQ, YWHAZ, ZBTB20, ZC3H18, ZC3HAV1, ZMPSTE24, ZNF207, ZNF326, ZNF638

Column: media-4.xlsx-HDL_chol_1__subcell-HDL-chol-JF570_-_1º_wt_hepatocytes_Gene
Genes (480): A2M, AADAC, AADAT, ABCD3, ACBD5, ACOT1, ACOT12, ACOT4, ACOT8, ACOX2, ACP2, ACP5, ACTN1, ACTN4, AFM, AGT, AGXT, AHSG, AKR1E2, ALCAM, ALDH3A2, AMBP, AMY1A, ANGPTL3, ANPEP, ANXA4, ANXA5, APEH, APLP2, APOA4, APOA5, APOB, APOE, APOH, APOOL, ARL6IP1, ARSA, ARSB, ARSG, ASAH1, ASAH2, ASL, ATAD3A, ATP1B1, ATP5F1B, ATP5MG, ATP6V1D, ATP6V1E1, ATP6V1G1, AZGP1, B2M, BAAT, BCAP31, BCHE, BCL2L13, BKGD, BLVRB, BTD, C1S, C3, C4A, C4BPA, C8A, C8B, C8G, CA14, CA3, CALR, CALU, CANX, CAT, CCDC47, CCT2, CD1D, CD302, CD81, CDC50A, CEACAM1, CEP350, CES1, CES2, CES3, CFB, CFH, CFI, CGN, CHCHD3, CHCHD6, CLINT1, CLPB, CLU, CMBL, CNPY2, CNPY3, COL4A2, COLGALT1, COPS4, COQ6, COX4I1, COX6C, CP, CPN2, CPQ, CREG1, CRELD1, CRELD2, CROCC2, CROT, CSAD, CSNK2A1, CSTB, CTAGE1, CTBS, CTSA, CTSB, CTSC, CTSF, CTSH, CTSL, CTSO, CTSZ, CYB5A, CYP27A1, CYP2C18, CYP2D6, CYP2F1, DAG1, DCXR, DDOST, DDX1, DNAJB11, DNAJB12, DNAJC11, DNAJC3, DNASE2, DPP4, DPP7, DTX3L, ECE1, EEA1, EEFSEC, EGFR, EHD1, EIF1, EIF4G2, EIF5B, EMC10, EMC2, ENPEP, ENPP1, ENPP3, ENPP4, ENPP5, ENTPD5, EPDR1, EPHX1, ERAP1, ERC1, ERLEC1, ERO1A, ERO1B, ERP44, ETF1, F12, F13B, F2, F5, FABP5, FAM234A, FCGRT, FDPS, FETUB, FGA, FGB, FGG, FGL1, FKBP1A, FKBP2, FKBP8, FLNB, FLOT1, FLOT2, FN1, FRRS1, FTH1, G3BP2, GAA, GALM, GALNS, GANAB, GBA1, GBE1, GC, GCC2, GCHFR, GFER, GGH, GLA, GLB1, GLB1L, GLMP, GM2A, GNS, GOLGA2, GOLGA3, GOLIM4, GORASP2, GPLD1, GRN, GSN, GSTK1, GSTM1, GSTT1, GUSB, H6PD, HBA1, HBB, HEBP1, HEXA, HEXB, HIGD2A, HLA-A, HMGB1, HMGN5, HMOX1, HP, HPX, HRG, HSD11B1, HSD17B2, HSD3B1, HSP90B1, HSPA5, HTRA2, HYAL1, HYOU1, ICAM1, IDS, IDUA, IFI30, IGFALS, IGFBP1, IGFBP2, IGFBP4, IL1RAP, ILF3, IMMT, IRGM, ISOC1, ITGA5, ITGAV, ITGB1, ITIH1, ITIH2, ITIH3, ITIH4, KIAA1671, KNG1, KTN1, LACTB, LACTB2, LAMP1, LAMP2, LAMTOR1, LARP1, LARP4, LCAT, LCN2, LCP1, LDLR, LGALS3BP, LGMN, LIFR, LIPA, LMAN1, LMNA, LMNB2, LRP1, LRPAP1, LRRC59, M6PR, MAN1A1, MAN2B1, MAN2B2, MANF, MASP1, ME1, MIA3, MINPP1, MIX23, MMAA, MRPS9, MST1, MTX2, MYDGF, NAAA, NAGA, NAGPA, NAPA, NAPSA, NAT8, NCSTN, NDUFA6, NDUFB5, NDUFB7, NEU1, NHERF2, NHLRC3, NIPSNAP3A, NME1, NME1-NME2, NMI, NMT1, NOMO1, NOTCH2, NPC1, NPC2, NPLOC4, NPTN, NSDHL, NSFL1C, NUCB1, NUCB2, NUDT7, OPA1, ORM1, OS9, P2RX4, P4HB, PABPN1, PACSIN2, PACSIN3, PALLD, PCBD1, PDIA3, PDIA4, PDIA5, PDIA6, PDLIM5, PDZK1, PEX1, PEX6, PGGHG, PGRMC1, PHB2, PIGR, PIPOX, PLA2G12B, PLA2G15, PLBD1, PLBD2, PLD3, PLD4, PLG, PLIN2, PLS3, PLXNB2, PM20D1, PON2, POR, PPL, PPP2R1A, PPT1, PPT2, PRCP, PRDX2, PRKCSH, PRKRA, PROC, PRRC1, PSAP, PSMA2, PSMA4, PSMB2, PSMD13, PSMD14, PSMD7, PSMD8, PSME2, PTBP1, PTER, PTPRD, PTPRK, PYCR3, RAB11B, RAB1B, RBP4, RCN2, RDH16, RDX, RMDN1, RNASET2, RNF13, RPN1, RPN2, RPS15, RPS7, RTN3, RTRAF, SAFB2, SAR1B, SCARB1, SCFD1, SCPEP1, SDCBP, SDF2, SDF4, SEC16A, SEC23A, SELENOP, SEPTIN2, SERBP1, SERPINA1, SERPINA10, SERPINA3, SERPINC1, SERPIND1, SERPINE1, SERPINF1, SERPINF2, SERPING1, SF3A2, SFXN5, SIAE, SIL1, SLC25A1, SLC25A12, SLC25A23, SLC27A5, SLC31A1, SLCO1B1, SMC3, SMPD1, SMPDL3A, SNRPF, SNRPG, SNX3, SOD1, SPCS3, SPHK2, SPPL2A, SSB, STBD1, STIM1, STS, SUMF1, SUMF2, SUOX, TALDO1, TF, TIMCC, TIMM44, TLR3, TMED10, TOR1AIP2, TPP1, TPR, TPT1, TTPA, TTR, TXNDC12, TXNDC5, TXNRD1, UFD1, UFL1, UGGT1, UGT1A1, UGT2A3, UGT2B28, UGT3A1, UQCR10, UQCRH, UROC1, UROD, VAMP8, VAT1, VNN1, VTI1B, VTN, XDH
